Paper: PMC5062643
Gene lists read by software from the paper's tables and supplementary files (Rummagene). Names were converted to human gene symbols, whatever the organism studied; row order is not kept.

Column: srep34510.nxml--Gene_name
Caption: change in expression of candidate genes in cultured chicken PGCs using specific primer sets (**Table 1**)  Primers used for RT-PCRForwardcDAZLcVASAWNT1WNT3AWNT9BFZD1FZD3LRP5LRP6ß ― cateninGSK3ßTCF1 (TCF7)LEF1TCF3 (TCF7L1)TCF4 (TCF7L2)CDK6CCND1CDK2CCNE1GAPDH
Genes (13): LRP5, CCND1, LRP6, CCNE1, GAPDH, WNT9B, WNT3A, CDK6, WNT1, CDK2, LEF1, FZD1, FZD3
